Paper: PMC6723089
Source: Rummagene, which extracts columns of genes from supplementary tables. Genes are given as human symbols even where the study used another organism, and not in the table's order.

Column: jcm-08-01248.nxml--Primer
Caption: markers are presented in Table 2 and Figure 8 for soft tissue and in **Table 3**  Relative expression of the selected gene targets in the bone around implants with silk ligature versus the bone around controls (no ligature)IL6CTSKOCNCF1MCP1CD19CD11βTNFαFGF2IL1βIL8C5aR1CD4CD8TRAPVEGFαALPL
Genes (15): ALPL, ARG1, BGLAP, CCL2, CD19, CD4, CD8A, CTSK, CXCL8, FGF2, GAPDH, IL6, LDHA, NCF1, TRAP

Column: jcm-08-01248.nxml--Target_Gene
Genes (12): ALPL, BGLAP, CCL2, CD19, CD4, CD8A, CTSK, CXCL8, FGF2, IL6, NCF1, TRAP
